Source: Rummagene, which extracts columns of genes from supplementary tables. Genes are given as human symbols even where the study used another organism, and not in the table's order.

Genes (14): PHACTR1, TIMP3, LRP1, ZNF827, AFAP1, F3, ATP2B1, COL4A2, HTRA1, SESN3, THSD4, FBN1, ITGA1, COL4A1
Column: 41588_2023_1410_MOESM1_ESM.pdf-2-Unnamed_3; 41588_2023_1410_MOESM1_ESM.pdf-4-Candidate_Genes; 41588_2023_1410_MOESM1_ESM.pdf-12-Unnamed_1; 41588_2023_1410_MOESM1_ESM.pdf-13-ITGA1; 41588_2023_1410_MOESM1_ESM.pdf-14-ITGA1; and 5 more
Caption: We conducted a GWAS meta-analysis of eight independent case–control studies (Supplementary Figs. **1**)  Supplementary Note, Figs. 1–11, Tables 1–17 and consortium membership lists

Genes (22): MRPS21, CTSS, SESN3, HORMAD1, THSD4, KCNE2, ECM1, TBC1D7, AFAP1, GFOD1, NR2E3, LRP1, FBN1, F3, ADAMTSL4, ATP2B1, PHACTR1, MRPS6, ZNF827, COL4A1, SLC5A3, ITGA1
Column: 41588_2023_1410_MOESM1_ESM.pdf-9-Unnamed_2
Caption: We conducted a GWAS meta-analysis of eight independent case–control studies (Supplementary Figs. **1**)  Supplementary Note, Figs. 1–11, Tables 1–17 and consortium membership lists

Genes (31): RAPGEF6, NT5DC1, ZNF827, FRK, GJA1, SLC24A3, ATP2B1, CDC42SE1, INO80E, C1orf54, AGBL2, LRP1, APH1A, TARS2, SESN3, COL4A1, LTBP3, PHACTR1, LRCH1, MIA3, MAT2A, MRPS6, ADAMTSL4, RPRD2, ECM1, F3, COL4A2, GGCX, TBC1D7, CCDC90B, ANKRD42
Column: 41588_2023_1410_MOESM1_ESM.pdf-10-Unnamed_0
Caption: We conducted a GWAS meta-analysis of eight independent case–control studies (Supplementary Figs. **1**)  Supplementary Note, Figs. 1–11, Tables 1–17 and consortium membership lists

Paper: PMC10260398
